Paper: PMC13752832
Gene lists read by software from the paper's tables and supplementary files (Rummagene). Names were converted to human gene symbols, whatever the organism studied; row order is not kept.

Column: Supplementaryfile1.pdf-2-FTL
Genes (7): SLC40A1 GCLM GCLC HMOX1 NFE2L2 SLC3A2 TFRC
